Gene lists read by software from the paper's tables and supplementary files (Rummagene). Names were converted to human gene symbols, whatever the organism studied; row order is not kept.

Genes (12): ATAD2B BIVM CD96 CEP41 CYTH1 ETNK1 FAM13A FAM199X HIRA INO80B RAD23B TENM1
Column: v1.xml-Table_1-Gene_Symbol

Genes (5): CD96 CYTH1 ETNK1 HIRA INO80B
Column: v1.xml-Table_5-Molecules

Paper: PMC3259908
